Paper: PMC5043005 (part 1 of 2)
Source: Rummagene, which extracts columns of genes from supplementary tables. Genes are given as human symbols even where the study used another organism, and not in the table's order.

Column: 204_2016_1761_MOESM13_ESM.xls-Cluster_1A-Unnamed_3
Caption: Supplementary material 13 (XLS 1399 kb)
Genes (547): ABCG5, MAMDC4, DDT, SCP2, LDHD, SLC22A9, PLIN2, ARG1, C8G, HIBCH, SEMA5A, PON1, AGT, GAMT, DPYS, CNPY3, ACP4, RGN, MACROD1, HLF, ENPP2, HACL2, AMT, ASGR1, G6PC1, ADH1A, GBA3, ACOT12, RAB37, AKR7A3, DEPP1, APOE, PACRG, TMEM256, KNG1, C1orf210, HSD17B8, RAB26, FOXA3, FUCA1, TST, HADH, ALDOB, CMTM8, LIME1, CLRN3, SAT2, ACOX1, GPX3, SELENBP1, CPT2, ECHDC2, TSHZ1, DIO1, FAM149A, TENT5A, IRF2BPL, KHK, ALDH4A1, OGDHL, ASB9, FES, PROC, IMPA2, BKGD, QDPR, SULT1E1, DCPS, ETNPPL, FOXN3, TMEM120A, C1orf53, GASK1A, GAS2, CPS1, GNMT, TSPAN33, PLAAT4, FAXDC2, SLC25A18, ACBD5, CTSO, ELMO1, MAF, SLC37A4, C11orf71, FMO4, TTPA, SULT1A1, BTD, APOA1, BPHL, PEMT, AQP11, TMEM176B, SPARCL1, DNMT3L, HEY2, TNFSF10, SREBF1, OAF, NIPSNAP1, ALAD, ANXA9, AQP9, MPND, POLR3GL, NDRG2, HPD, BOK, MPPED1, ALKBH7, FCN3, UGT2B4, ERF, AZGP1, GATM, PLPP3, ALDOC, CCT6B, FANCC, CAMK2N1, SULT2A1, CDO1, ASS1, ICAM3, SERPINA10, CTSB, ACOX2, PMM1, PDK2, PLAAT2, MGST2, IFIT1, CAT, DCAF11, DHRS3, DHTKD1, CREB3L4, NR0B2, ANG, PFKFB1, CHDH, CIDEB, GUSB, GSTZ1, SLC10A1, ENTPD5, FCGRT, ABHD14B, HHEX, ABCB4, C17orf100, ADGRA3, PDK4, KBTBD7, SPAG5, NR1I3, SKAP1, ITIH3, SCCPDH, SMIM19, DDIT4, SLC35D1, HJV, SMIM1, SRD5A1, MLIP, FBP1, HAUS4, NAGS, CA14, CYP2A7, AK3, SLC51A, CCDC69, SELENOO, SERPINA5, NR1D2, CNGA1, GPR146, ALDH8A1, ABCG8, GJB1, GLT1D1, LRMDA, PGRMC1, CFHR2, HMOX1, DHX58, TTC39C, MPST, SERPINA4, GIPC2, CYP2C9, PCYOX1, SLC30A10, TCEA3, SLC17A3, MAFB, ADH6, RBL2, MAP2K6, RPA3, C1R, DPM3, ST6GAL1, MCRIP1, SORL1, CBS, LPCAT3, RBP5, SARDH, PHAF1, F12, CYP1A2, TMEM254, FETUB, CXCL13, AMBP, TMPO, HPN, ECI2, AKR1D1, GCHFR, SLC39A11, COLEC11, SLC46A3, F9, ESPL1, SUOX, NINL, PGM1, ST3GAL1, EPHX2, TLE2, ALDH2, ACADS, BCKDHA, GLTPD2, BHMT, PHYH, NUDT6, CYP39A1, GPRC5C, FBXO31, SLC17A1, SLC6A1, TMEM220, KLB, GATD3, GLYCTK, KAT2B, ZKSCAN1, KLHDC2, UPB1, MICU1, PPP1R1A, ACYP2, SIVA1, ISOC2, ATP6V0E2, CHN2, NAGA, TAT, COX6A2, NAT2, ATP2B2, CYP3A4, PGAP3, SERPINF1, A1BG, GLUD2, AVPI1, APOA4, IDNK, PCOLCE2, FAM174A, HSD17B14, UGT2B15, PIPOX, SLC66A2, BDH1, ANPEP, HPGD, SHF, DBP, SDSL, OTC, ACSM5, TMEM116, CERS4, ACACB, SEMA4G, CYP27A1, PDE3B, IGFBP4, PIK3C2G, CYB5D2, TMEM176A, MASP2, SERPIND1, IL1RN, SUCNR1, SERPINC1, EHHADH, OSGIN1, OPLAH, PIGV, RNF130, CES2, ONECUT1, RIDA, XRN1, CEBPA, SPRYD4, ABCC11, FKBP2, SUGCT, RORA, RNASE4, GPT, PCK2, MSRA, TBC1D2B, AGXT, HAGH, SLC25A20, SLC22A7, CCDC28A, TIPE1, SDC1, GIMAP2, TMEM53, TENM2, PTMS, PRB1, TSC22D3, GLYATL1, GLYAT, FABP1, GRHPR, TMT1A, MAN1C1, ZG16, PLEKHF1, MTARC1, GPD1, GYS2, SLCO2B1, ANGPTL8, PIGR, ABCB11, THOP1, ITGAL, GLUL, SEC16B, PIK3AP1, TXNIP, ACSF2, CYP8B1, PCP4L1, PCOLCE, CDKN1C, SLC2A9, SLC22A1, IGFBP2, GPLD1, ETFBKMT, SHD, MPDZ, SERPINA6, IFNLR1, SCG5, ATF5, FAHD2A, CD4, GOLT1A, ACSL1, SMAP2, USP30, FXYD1, PAH, CDHR5, ARRDC3, KRT16, CLYBL, KLC4, ALDH1L1, HSD17B6, ING1, HMGB2, TKFC, PLG, SORBS2, GLS2, MGMT, NTHL1, MCEE, MOGAT2, CTSF, GOT2, F8, CDC50B, EVA1A, FMO5, PLCG2, SLC2A4RG, SLC23A1, ETFRF1, RDH12, NRTN, HMGCS2, ABHD1, PRODH2, FUOM, ADH1C, MROH2A, FBLN7, HRG, MME, RDH10, BDH2, TM6SF2, ASMTL, APOM, PLPPR1, CA5A, LHPP, ADH1B, GCAT, VSNL1, GALM, ADCY1, AIG1, NR1H4, CFAP20, XYLB, GPX2, LCP1, ATP13A5, ACMSD, GRAMD1C, GALT, PRIM1, THRSP, PCBD1, HPR, HSD11B1, PXMP2, PAICS, CYP4F12, G0S2, HAO1, HEATR4, SEC14L2, ERBB3, AUH, GOT1, PSAT1, LRRC28, MAOB, WNK3, FGFR3, NR3C2, CYP7A1, CCL16, ABHD15, BBOX1, LRRC2, ABAT, ANO1, AKR1C4, KLKB1, BTBD16, TP53INP2, PDXP, CCS, CYP4F2, HPX, HIBADH, MFSD2A, GCGR, DTX1, KCNB1, HNMT, BHMT2, RRM2, TF, CYP2C8, POR, BCAS3, CEP57, ARHGEF26, ELFN1, EPHX1, DDO, CRYL1, MMACHC, NNT, PEX11G, STEAP3, CAPN12, FNIP2, DNAJC19, DCXR, SMIM14, CRBN, CYP2A13, SLC38A3, PALM3, SLC25A15, ORAI3, CLDN14, F10, SLC39A5, MTTP, GLUD1, SGK2, TM7SF2, DAO, ETNK2, PKLR, KLF15, SHROOM2, HMGCL, NAT8, APOA2, REEP6, HSD17B2, CMBL, TTC38, HAO2, PPP1R3B, KCNK5, ABCA6, TCP10L, ANXA10, SLC25A13, GRTP1, RAPGEF4, PCCA, ZGPAT, RNF125, CYP2A6, PECR, CSRP2

Column: 204_2016_1761_MOESM13_ESM.xls-Cluster_1B-Unnamed_3
Caption: Supplementary material 13 (XLS 1399 kb)
Genes (739): ARHGAP10, SCML1, ANGPTL6, GAA, ETFDH, MAP3K8, SPRY2, NT5E, THYN1, CYP3A43, SLC25A25, IL1RAP, ACSM3, F7, SYBU, ECM1, ADCY10, HPS5, SLCO1B1, ACADSB, FAM9B, BCL6, MACROD2, HAPLN4, N4BP2L1, CHAD, CFAP70, FAM8A1, KDR, ABHD6, VEGFA, CISH, CXCL3, FOLR2, NRIP1, GPRASP1, HSPA6, SEC31B, CES5A, SHANK3, BHLHE40, PHGDH, MTSS1, LZTFL1, HILPDA, CXCR2, IL1B, ADH4, CCND1, N4BP2, LCN12, SPP2, S100A12, C6, TFR2, MPC1, KLHL24, PSMA5, C4BPB, IRF7, CFHR5, GRAMD2B, HMCN1, ABCA8, RIN2, CD14, CRY2, GCDH, ARL4D, SLCO1A2, F5, LIPG, LST1, ACVR1C, LEPR, DYNLT5, C2orf72, PC, TNFSF14, HSDL2, SOCS3, IGFLR1, EHBP1, CLK1, CDNF, TLCD4, SATB1, GNPNAT1, RNF43, TXNDC16, A2M, SELL, PLSCR4, PHF8, MTARC2, SDC2, IGSF9, IYD, FAM13A, GREM2, KMO, CMTM2, GSDMB, KDM7A, MYH3, UBR3, FAAH, IRS2, SLC25A30, PDIA4, FAM20C, FCGR2B, CDC14B, CLDN2, LIG1, FGL1, PLCXD1, CYP1A1, XAF1, CSF2RB, ALDH7A1, ZC3H6, CPEB3, ATP1B2, C9orf72, C8B, LY6E, PROX1, ACADM, CYP4Z1, PCED1A, P4HA1, TMCO6, FURIN, HOGA1, MAN2C1, CCDC196, RGCC, HLA-DMB, SNTB1, TRIB1, KANK4, CYP4V2, IL17RB, EVL, CTNNA3, PROK2, NPIPB15, SLC4A4, TMEM143, HAAO, SLC27A5, SNAPC5, PELI1, TDRD6, C5, CHSY3, UBXN10, CALHM6, HECW2, HGFAC, LRRK2, SLC5A6, SLCO1B3, CPN2, GRAMD4, IL33, SLC25A37, ATF7IP2, ZFP1, TRPV1, ZNF385B, PJVK, APOF, GADD45B, IGFBP1, ABCG2, TMEM86B, LDLRAD4, TREM1, SEC62, KATNAL2, SLC19A2, IQGAP2, CD83, MX2, FRMD4A, S100A8, LMNTD2, SEC24B, KLF12, IL11RA, COQ10A, CLCN5, NECTIN3, INHBC, PTPRH, MREG, IFI44L, ADGRE1, SUN2, STARD5, AGTR1, EFNA1, CLEC4G, NMRK1, F13B, KLF11, LPA, PER2, ANKRD46, C4BPA, CAPN3, ARLN, NR1I2, C3, CD36, FOS, NUDT4, LIFR, CNST, SFXN2, SHFL, C8A, L3MBTL3, TSPYL2, APMAP, B3GAT1, ERO1B, NR5A2, ST6GALNAC6, AGXT2, PTPRS, MSL2, GK, ADGRG7, SGK1, ADRB1, ABCA9, EPO, RAB17, SLC2A2, SLC16A10, CYP2B6, ZNF331, RAB27A, ANKRD37, BIN2, CETP, FAH, DAPK1, CD300A, FCAMR, HLA-DRA, ACADVL, PLIN1, PRSS53, ENPP3, HSPA1L, ACTR3C, CDK5RAP3, LNP1, PRR18, PDE4B, DNAJB1, ST3GAL6, CYP4X1, FHIP1B, SLC16A1, DNAJC25, KLHL15, SMARCA1, GPT2, DNALI1, ITIH2, LETMD1, P2RY13, PCSK6, PAN2, ADSS1, UAP1, FPR1, ONECUT2, LRG1, LCAT, MOGAT1, HADHB, PPARGC1A, THEMIS2, KLF9, IVNS1ABP, RARRES2, CPT1A, KANSL1L, OXR1, ANKRD10, MFAP2, COBLL1, RABEPK, NUDT13, PLEK, TENT5C, PLAGL1, HSPA1B, THNSL1, PZP, SMOC1, DPYD, XDH, EGR1, ERMARD, PTGR2, MBTD1, ZBTB48, CRHBP, SLC25A27, FGA, AIF1, SLC7A2, NFIA, NDRG1, FCN1, KLHDC1, SLC38A4, A1CF, PACSIN3, GABARAPL1, CYP2E1, SHBG, CP, C7, SERPING1, CEBPD, ENPEP, C1S, S1PR1, PPP1R10, C2, DUSP6, TLE3, HLA-DQB1, TBC1D8B, DMGDH, ERLIN1, HLA-DPA1, CFH, SELE, CPQ, VWCE, TSKU, LYRM7, SCML4, SLC27A3, SIK1, AMN, HBB, MLXIPL, PCK1, RAD54B, MAN1A1, PHKA2, FIRRM, CD82, SLC6A16, ZNF684, EGR2, IGFBP7, KCNK1, VXN, HLA-DPB1, PDGFRA, SLC5A3, SLC6A13, PLIN5, NID1, HEPACAM, SH3BGRL2, LTBP3, FOSB, PPP2R1B, EPHB1, ADHFE1, LYVE1, SLC25A42, CFI, BCKDHB, NAAA, SLC17A2, SIRT5, CLEC4M, ZBTB21, RGS1, CSAD, ZNF254, RCBTB2, TIGD2, UROC1, ACAT1, PGLYRP2, CCDC38, RAMP3, PTPRB, KIF22, NSUN6, CNNM3, IVD, TPPP2, CSF1R, MAP3K5, FCGR3B, IER2, TPRG1, IL18RAP, SOX5, AR, MDM4, HPRT1, LAG3, MBL2, C21orf91, SLC2A12, PRG4, BLNK, GGCX, FOLH1, ZFP36, MMUT, DNAJC12, LGI1, HOOK1, FTCD, CYP3A7, MYOM1, CMYA5, PLA2G12A, HERC5, ZNF10, CLEC1B, CTH, CLEC3B, ZNRF3, MCM5, BCHE, KLF10, PSIP1, NFKBIZ, CD1D, FAAH2, FYN, HSD17B4, ZNF395, MNDA, NAT2, TMEM178A, JCHAIN, RORC, KLF2, COL18A1, ITLN1, WNT5A, PER3, WNT11, DEPDC7, FAM151A, SLC38A11, ITPR2, ITIH1, FOXA1, CYP2C19, AVPR1A, ZCCHC2, EXPH5, NTF3, SEC14L4, SLC13A5, HORMAD2, PANK1, CES3, C1RL, GARIN4, SIRT1, NUCKS1, BCL2A1, RAPH1, AOC1, ADRA1A, SLC16A2, C9, CAVIN2, RASSF5, ARSD, CHST7, DNASE1L3, NCALD, JUNB, DUSP10, PIK3R1, CYP26A1, KIZ, SYT9, HMGN5, GSTA1, RCL1, VMO1, TSPOAP1, PEX11A, CDKN2C, ALDH5A1, ATOH7, SLC2A3, TNFRSF1B, NADK2, PROZ, CFAP69, RDH16, SLC6A12, SLC47A1, SETBP1, PGCKA1, WDR72, SLC1A2, CTBS, FGL2, CFP, IDO2, MAT1A, HLA-DRB1, F2, MYO1F, NAPEPLD, ADD3, ANGPTL4, CLC, MERTK, PLA2G2A, CXCL9, ZNF44, IGFALS, FXN, APOLD1, CCNE2, MIA3, CPN1, SLC25A47, RNF128, ITGB2, PPP1R3E, CELSR2, IQCN, CHI3L1, MLYCD, MS4A6A, SLC23A2, CREB3L3, CD5L, NAT1, GADD45G, STAG3, ASPA, NCOR1, DFFB, SLC16A14, PLAC8, AFM, TBX3, SERPINA7, ECM2, CLEC10A, GPHN, UPP2, REL, NPW, SYNE2, PELI2, FRMD4B, ARK2C, SNRK, DMD, OIT3, FMO3, PLIN4, DHODH, IFITM1, APOB, LDB2, TDRD10, GPCPD1, MST1, ARL6IP1, PCMTD2, JUN, ANGPTL1, LILRB2, ACAA1, CFB, TOB1, RELN, SAPCD2, HES1, ATG16L2, NECAB2, SPSB3, GLT8D1, ANTXR2, PBLD, MT1X, LILRB1, TNFRSF1A, CSRNP1, APOA5, GCKR, PTGS2, HBD, PLD1, RHOBTB3, VTN, FAM20A, SLC2A10, AGBL2, KCNN2, PBX3, CCL4, NISCH, LGSN, FBXO21, TTC36, CYP4A11, CCDC17, PLA1A, C11orf96, MTHFD1, ZNF680, SULT1A2, SERPINF2, RMDN2, GKAP1, UBE2QL1, AMDHD1, HSPA1A, SS18L1, NR4A1, TENM1, MEP1B, ZNF615, SERINC5, PCTP, SLC43A1, HGD, CREBRF, GSAP, TIMD4, SIK2, F11, LSMEM1, MMRN1, HMGB1, INHBB, FITM1, MASP1, STAB2, MID1, PUS10, FOXO1, CNTLN, ALDH6A1, KDM8, ZMAT1, AASS, MORC3, TIAM1, ITIH4, GCH1, ADRB2, C17orf67, SERPINA1, ZC2HC1C, DSG1, SAXO4, CXCL12, FST, CYP2J2, FBXO15, FREM2, MYO16, IL13RA2, ARHGEF10L, SLC27A2, APBB3, CXXC4, IRF8, ANKHD1, FCN2, DISP1, CXXC5, ZHX1, IL6ST, EXOC3L4, DIRAS3, THBS3, CCDC150, CYP3A5, BEX1, DHRS1, ENHO, TUBE1, SDS, IGF1, HAL, STOX2, RGS2, ABCC6, ASXL3, ACSL5, LRP1, ENPP1, CX3CR1, NPY1R, PRLR, PPM1K, DBT, RND1, ALAS1, AADAT, USP6NL, OAT, ZNF275, PON3, LRP6, NR4A2, HLA-DQA1, ADAMTSL3, TNFSF13B, GSTA3, RALGPS2, ACOT6, CNDP1, ASPG, LIPC, PPARA

Column: 204_2016_1761_MOESM13_ESM.xls-Cluster_2A-Unnamed_3
Caption: Supplementary material 13 (XLS 1399 kb)
Genes (607): GDE1, DGKH, MRPL9, MMP10, DNAJC2, FTSJ1, PSMB3, MKX, PPIL1, STOML2, SYNJ2, NOD2, TMA16, OSER1, PRMT3, GSPT1, NOP2, PUS1, U2AF1, SPIN4, TAF1A, PHF11, MRPL21, EMD, UTP14A, PAK1IP1, LYPD1, TNIP2, NOB1, MIS18A, RCC2, RBBP5, EID2B, LSM2, SNRNP40, ZNHIT6, NOM1, SRRD, TSEN2, INTS13, TRAF1, RNASEH1, SRSF9, COPZ1, WDR35, PSMD11, SRPK1, WEE1, B3GALNT2, TAMM41, PSMD3, HNRNPM, PPHLN1, POP1, MYC, PSMG4, RPP40, DHRS9, ABRAXAS2, UGDH, TXNL4A, PPID, SYNE3, EBNA1BP2, EPRS1, SNU13, GRPEL1, MRPS2, C15orf40, G3BP1, GCN1, EXOSC1, EMG1, INTS12, CSTF2, PNPT1, SLC25A39, ADA, TTC27, POLR1C, GBP1, NARS1, DUS4L, DCAF13, WDR3, NOP16, RARS1, FBXL8, SLC4A1AP, RPIA, NTPCR, SNRPD1, RPGR, IMP4, NME1, DHX9, TSR1, AHSA1, BRF2, MED20, NEURL3, RASSF1, PSMD6, PNO1, TIMM13, ZPR1, DYNLL2, PRPS1, TIGD1, UTP6, UCHL5, CBLC, APEX1, DHRS13, UTP15, PSMD13, FARSA, CCDC124, ZBTB9, IL15RA, BUD23, MRPL22, TAF1D, ARL6, DRAM1, ADRM1, RPF2, KCND2, NUP85, HNRNPA1, POLR1H, XPO5, FITM2, BCCIP, EIF3J, DNAAF2, DDX21, PSMD8, AMD1, EIF4A3, PDCD2L, LARS1, WARS1, RRP8, GART, PSMC5, MITD1, DDX27, DHX15, B9D1, TRMT6, MRTO4, PACC1, MRPL17, EEF1AKMT3, ARPC5L, CPM, NUCLEOLIN, MROH1, CCDC51, TYW3, UCK2, ZC3H8, C1QBP, ZNRD2, TMEM243, MARS2, EMP3, SLC35B1, DDX10, OLA1, EIF6, UTP20, NSUN5, FHL2, SFPQ, PSMB10, ERCC8, RRS1, FEN1, GNL3, YARS1, PRPF4, EIF5A, ZFAND2A, S100A2, ZNF239, EXOSC3, TOMM5, CCDC32, POC5, DPH5, FICD, ABITRAM, FBL, SLC30A7, NOLC1, METTL3, POLR2D, FBXO45, METTL8, TIFA, MRPS9, NUSAP1, TIMM9, PFDN2, DAGLB, PRPF38A, DAP3, EAF2, LSM7, AIRIM, MYG1, DPAGT1, HMGA1, LAMP3, MRPS34, ERI1, RFC4, PPP4R4, TMEM138, KDM1B, DPH2, DBF4, WDR43, CBR3, MAK16, QTRT2, PARP1, PHF5A, KNOP1, NCBP2AS2, ARHGAP18, UPP1, PPAT, NPM3, NSFL1C, PROCR, NUDCD1, DRG1, EXOSC4, ZNF708, MLKL, MIX23, ALKBH3, ENOX2, GAR1, MRPL3, CIB1, PITRM1, DESI1, TOMM22, RARRES1, CFAP298, SFR1, RRP15, WBP2, AGTRAP, NAT2, CTHRC1, SNRPF, ZNF202, SUPT16H, WDR36, NCBP2, TALDO1, NUBP1, PSMA3, PRDM4, MRPL58, GNL2, SAMM50, CHAC2, EIF3G, SDAD1, INTS7, RUNDC1, LTV1, PSMB9, EZH2, SSRP1, LYN, SEH1L, CLGN, ILF2, CLP1, MRPS35, PTRH2, SLC3A2, RPAP1, NAT10, NUDC, CHLSN, TRMT5, CHORDC1, GEMIN5, CSNK1A1, OTULIN, NLE1, CUTC, TIMM50, RABGGTB, OXLD1, SDF2L1, RIOK1, FTSJ3, JMJD4, WDR4, TNIK, ETS1, TMEM267, ISG20L2, NAA15, CD68, RBM28, IFFO2, NUP160, DDX55, DDX18, PACRGL, POLR2H, BLVRB, MRPS30, MUS81, TUBGCP5, BEND3, CPSF6, PDCD11, APRT, ARG2, VPS37C, POLR3K, RUVBL1, WDR46, CPSF3, SPDL1, MCFD2, SFRP4, XPOT, MOCOS, UBE3D, CMSS1, DNAJB11, SRM, DPM2, SUGT1, HSPA14, VPS25, BYSL, FASTKD2, GALNT18, ENDOD1, DDX1, EIF3B, PPP1R8, LCN2, NUP155, MRPL4, NLRC5, PINX1, KATNA1, CNNM4, NIP7, SLC22A4, KANSL3, TRIM22, XPO6, LACTB2, DDX56, POLR1F, ZNF622, TPRKB, TRMT1, MAP3K14, CNOT10, VMP1, NOP56, SNRPB2, CSE1L, RCC1, ALYREF, WDCP, PIAS3, TRNT1, RPL22L1, ALG5, BRMS1L, BIRC3, PSMB8, FKBP11, SNRPA, PIGH, ELP1, IMPDH2, PPAN, MYDGF, C1GALT1C1, NOC3L, SEC23B, UCHL3, METTL21A, S100A3, PDGFRL, SELENOK, GFOD1, CA13, PTP4A2, PA2G4, METTL1, AIMP2, CYREN, NANP, GLIPR1, TLR2, TSEN15, NCLN, MYBBP1A, REXO4, TMOD1, CD320, NMI, PSMB2, NOL11, GPATCH4, ZNF593, MTHFD1L, BRIX1, NDC1, ALG3, UQCC3, SURF2, EXOSC8, YRDC, NOL7, NOC4L, HSPA13, PRMT1, STAMBPL1, RPS21, NAA10, PDCD5, PRPF19, LTO1, AIMP1, ZWILCH, IDE, SLC7A11, CCT8, C12orf60, PSMD12, RFTN1, BZW2, NXT1, PSMG1, ZFP69B, GUF1, PYROXD1, PSMB6, PWP1, ABCE1, DNAJC7, SMIM13, CSKMT, NOPCHAP1, E2F5, LAPTM4B, CXCL11, PSMB1, BOLA3, TGM2, EXT1, NIFK, MGP, GEMIN2, UGGT2, COXFA4L3, FJX1, EIF4EBP1, CHUK, TLNRD1, WDR12, NUP107, EIF2B3, MED19, SSR3, TXNDC17, CDK5RAP1, SETD6, PSMB7, MED28, MAGOH, TARS1, HEATR1, XPO4, UTP4, KLF7, HGS, SRP72, PSMC3, TRIM27, FAM114A2, WDR75, COQ3, SRFBP1, RINT1, LONP1, USP31, RIOX2, RPF1, CCDC86, NPM1, DKC1, RNF181, GRWD1, RPS3, KBTBD6, IARS1, CDK4, METTL22, RXYLT1, RUVBL2, FIGNL1, FAM216A, SRPRB, STEAP1, SPINK1, RPL4, HEATR3, LSM10, TIPIN, URB2, TRIT1, TMEM171, PFAS, PRMT5, TRIO, PSMC4, QRSL1, TMEM126A, TNFAIP3, PLPP5, NFKB1, L3HYPDH, IER5, ACTL6A, PM20D2, MTAP, NAA25, PUS7, TRIP13, MRPS17, POLR3G, NHP2, MRPS18A, FBXO16, NUP35, TMX2, TTI2, PIGW, SFXN4, EXOSC2, IL1R2, PPIF, CAMTA2, TRMT112, RPS27A, KARS1, MRPS11, UTP18, GCLM, EEF2K, EIF1AD, AP4B1, PEF1, TRMT10C, EXOSC5, ZNF267, EIF2S1, GMPPB, DDOST, UTP3, NAA50, COPS3, ODC1, IPO4, MAT2A, UTP25, NANS, TXNL1, LAGE3, LYAR, ZC3H15, EXOSC9, RNF113A, SLX9, GEMIN6, SLIRP, WDR74, PUS7L, NGDN, ARL14, POLE3, DGUOK, NOSIP, NOP14, PCID2, ZNF165

Column: 204_2016_1761_MOESM13_ESM.xls-Cluster_2B-Unnamed_3
Caption: Supplementary material 13 (XLS 1399 kb)
Genes (353): PRRG1, KRIT1, FAM76B, AKAP9, KTN1, BICRAL, PROS1, ENC1, DMXL1, AHI1, CDK19, MICU3, ANGPTL3, OSBPL1A, ZNF638, ADM, RB1CC1, RSRP1, AHR, OGT, ZSWIM6, ZNF721, CAPRIN2, ADAM19, GRB14, CPED1, RSKR, SLC19A3, RBM25, AMIGO2, SCAPER, PTBP2, SOCS6, GHR, MAN2A2, ZNF292, MTMR4, LRRC39, RECK, CASP8AP2, UNC5CL, THBS1, TMX3, ID1, ZNF565, HYCC2, PAN3, RAB2B, ACCS, MATN2, ATP8B4, TUT7, DNAH5, FNBP4, H2BC5, CEP192, LAMB2, DDX60, PIBF1, KCNJ8, FCHSD2, EREG, TOX3, PCNX4, ID2, NXF1, ZNF266, CCDC14, SHPRH, OTUD3, NSRP1, ATOSA, TSC22D2, HNRNPU, ERRFI1, PKD2, PTPRD, MAN2B2, TRPM7, SERPINA3, RRN3, SRSF5, GDF15, CCDC82, MYRIP, TOGARAM1, DPY19L4, NOP58, TBC1D9, SLC1A1, ETS2, CCNL1, CCDC68, PPIL4, TCIM, ARID4A, FAM228B, CNKSR3, RBM39, PPP1R15B, ZNF26, CRP, CLK4, PGBD5, PDGFC, VPS36, SPATA6L, ABCA1, RUFY3, NDUFA5, PHLDA1, IFI6, EPHA2, NKTR, PILRB, TMEM117, HSD17B3, TRMT13, PAG1, NFXL1, SNAPC1, TENT4A, ZNF33A, CLK2, ATP2B4, GSTM4, GCNA, MBNL3, TRPM8, CPEB4, FAM110C, ESF1, ZMYND8, TMEM154, FGB, ZBTB41, SLTM, TOP2B, TRIM66, ID4, PHLPP1, PPWD1, DONSON, GOLGB1, EXTL2, APCS, MAP3K7CL, PPFIBP2, CCP110, ADGRG6, STEAP2, PGGHG, SYNE1, PHIP, SDC4, FZD7, TUT4, ST3GAL5, ANKRD12, RCAN1, LUC7L3, PRPF3, MAP2K1, GRHL1, IFT81, FYB2, KDM2B, IGIP, DGLUCY, FAT4, CGN, ZNF367, DMTF1, DSE, KCNT2, PRKAA1, ELF3, SLC38A2, CBR4, NRP1, RAP2C, GOLGA8A, LBP, LECT2, RCOR3, IL18R1, ORC2, APOL1, TRMT11, BOD1L1, ZNF518A, PCMTD1, CNTRL, IMPA1, DOCK10, ATAD2, ZBTB20, TIMP3, FBXO46, ADAMTS1, MPHOSPH8, TMEM45A, FMR1, APLP2, RBMS1, USPL1, IL13RA1, PSD3, KRABD4, INHBA, SKIL, SRSF11, FGG, EEIG1, CWC22, MT1M, GALNT2, PTPRG, REV1, CDK13, YPEL2, ZBTB44, SMC5, PNN, MATCAP2, TTC17, CEP83, HNRNPA2B1, AKAP17A, VNN1, ELL2, C1QTNF3, HLTF, MPHOSPH10, DPY19L3, PAXBP1, SOCS2, CHD1, FN1, AKAP11, BCL3, GOLGA4, AMY2B, CXCL2, MCC, OSMR, HEATR5B, ZNF100, GAREM1, GEN1, HBEGF, CCN2, CFAP44, BACH2, UPF2, ZNF280D, ARHGAP42, ZNF224, ZNF146, BAZ2B, MALT1, ZNF700, TSLP, RESF1, IER3, FGD4, BRD1, PABIR2, AGL, DOCK4, RND3, U2SURP, PLK3, BCO2, AOX1, EFHC1, PARP14, NPHP3, ARAP2, CYP21A2, CCNL2, ATRN, HAMP, WDR19, USP35, RANBP2, SH3BP5, NFE2L2, POGZ, DMXL2, ATG2B, FERMT2, CENATAC, FANCL, TMF1, MTHFD2L, MSANTD2, ATOH8, RLF, ZFYVE16, ABCA5, N4BP2L2, NFIL3, UBN2, ATP2B1, WWP1, NAT2, BNIP2, SMG1, PRPF39, ARHGEF40, ARID4B, DNA2, NRBP2, UPF3B, MTR, ITSN1, CROT, TNRC6A, GLCE, PNISR, DUSP1, SHANK2, CDC42BPA, HELZ, CCDC18, LCOR, HNRNPDL, PMS1, PABPC1L, RBM6, SLC16A7, BRWD1, BTAF1, KBTBD11, SNRNP70, SRSF6, TMTC3, CENPC, MEIS2, SYTL4, ZBTB10, PCF11, GCC2, GPR137C, ZNF587, RALGAPA1, JMY, TIA1, AHCTF1, ZC3H11A, NNMT, HIVEP1

Column: 204_2016_1761_MOESM13_ESM.xls-Cluster_3A-Unnamed_3
Caption: Supplementary material 13 (XLS 1399 kb)
Genes (654): NTN4, ZBED4, CCDC50, CRIM1, ANXA1, SSB, FAM135A, DNAJC6, EFR3A, VTCN1, GTF2F2, UBAP2, DIAPH2, IFT80, NPPB, STK38, DIAPH3, HELLS, TBC1D19, GAN, B3GALNT1, RASSF4, TGFBI, SERPINI1, LIF, GOLGA3, ZC2HC1A, EPS8, CCDC9B, MGARP, SCARB2, CBX3, MSX1, ABL1, SLC7A6, PGM3, SH2D5, MAP2, SSBP2, HECTD2, HSPH1, IFNAR2, PRAG1, ETAA1, SHTN1, DDHD2, CDC42EP3, BTBD1, FBLIM1, GULP1, ZBTB4, MTMR2, CRYAB, CX3CL1, FBXO30, EEIG2, SPTLC2, HES4, NIPA1, RBCK1, PRPF38B, CLIC3, CAMSAP2, RCAN2, TRDMT1, TMEM144, RAB23, TRIP12, IFI27L2, DUSP4, CLIP1, TGFB2, LNPEP, VPS13D, YBX3, SLC18B1, VLDLR, SNTB2, FMNL2, RASAL2, ME3, TPM4, MORC4, KCNJ16, APBB2, KLC1, GINS1, PGM2L1, IGFBP3, CBLB, XPR1, SLC39A10, ACYP1, NOL8, FKBP14, SH3KBP1, CLTRN, FADS3, ECT2, DDHD1, RETREG1, FGF14, SACS, SLC25A24, FAM217B, TRAM1, FNBP1, SOWAHC, STAT4, CCNYL1, BICC1, SLC6A20, NCEH1, ZNF789, AKAP12, PLK2, TMEM217, FLNA, SLC71A2, FSTL1, MTFR2, GPR160, ZDHHC13, FLRT3, WAPL, EFCAB7, DMKN, MYOF, STK26, MAPRE1, LMCD1, LPP, GALNT10, GNPDA2, RNF6, ARFGEF1, SERPINE1, TMEM47, SMAD7, TCEAL9, CFAP36, LRRC8A, DCDC2, CRY1, ANXA3, ANKRD28, CCDC146, PPL, ITGA2, H1-2, KLHL5, MARCKS, EIF3A, PAWR, RCN2, IMPDH1, AGTPBP1, MAP3K7, LAMB1, SESTD1, EXOC5, ADGRG2, ACTN1, MRAS, MCAM, TACSTD2, PRKAA2, SRGAP1, PRICKLE2, NEB, EFCAB11, TESC, SLC12A2, UGCG, DAB2, CLDN4, GNG12, MMD, FMO1, WASHC5, PIEZO2, ZNF562, KPNA4, ALKAL2, TMEM87B, HOMER1, KLHL29, PRSS12, PTPRM, TNFRSF21, CAPN8, TSPAN14, DNTTIP2, MST1R, SUCO, DST, UGT2A3, GRIA3, ENAM, JAK1, SERPINE2, SANBR, ENAH, JAG1, RABGEF1, SOX6, FAM199X, PWWP3B, PEG10, LNX2, HSPB8, PLOD2, FERRY3, OXTR, MTCL1, SEL1L3, LRRC1, FILIP1L, PPP2CA, MACIR, RNF157, HAUS6, CCL2, ATP6V1C1, MGLL, RGL1, MYO5C, PHLPP2, OXCT1, SLC12A7, TGFB1I1, FRMD6, SPOPL, SLC7A7, USP46, CLDN1, COPB1, EEA1, CASP4, RRM2B, CCNE1, DSP, NMT2, PUM3, HSPA8, SAMD5, MAP1B, PRKX, E2F3, RPS6KC1, SPATS2L, JADE1, PLEKHB2, SREK1IP1, PSG2, H2BC21, MOSPD1, RAI2, NSMAF, SASS6, NCF2, CRCT1, SGO2, FNBP1L, KLHL42, MARCKSL1, ASAP1, ABCC2, AP1S3, PROSER2, PRR15, ERO1A, KIF5B, RUSC2, GPRC5A, PROM1, GNPTAB, IPO7, KIF1C, MELTF, CDK5RAP2, FUT4, NBN, SPINT1, CDK14, SAMD9, ADAM10, WDR44, MTCP1, BMP2K, H3C4, TTF2, UBP1, RPAP3, SGMS1, MRTFA, MAP4K5, MYADM, CXCL1, NANOS1, BRCC3, RIC8B, MAP4K3, DNAJC13, GLIS3, KDM5B, TLCD2, SERPINB2, TMEM158, AKAP19, BDKRB2, OSGIN2, TAOK1, SCRN1, OSBPL3, FKBP1B, TTC9, CHML, PIEZO1, PFKP, SPNS2, RECQL, CDKN2B, NEDD1, CREB5, SPIRE1, INTS9, ACOX3, PTPN14, RAB27B, DENND1A, EOGT, KLHL13, GAL, SYNCRIP, TANC1, TNFRSF10D, CASP1, WWTR1, TLCD3A, RASSF6, C2CD2, RNF44, BAMBI, KIF2A, HSPA4L, ATP2C1, TNFSF11, CA3, PHACTR2, WSB1, YWHAG, WWC1, RAB22A, NAP1L1, RP2, MYO6, LAMC2, ITGA7, BTN2A2, GLRX, EIF4G2, ZWINT, KL, POGK, NPTX2, PAFAH1B1, GBP3, CYLD, PAQR3, CARD16, IKBIP, FSTL3, DNAJB4, ALDH1A1, RRAS2, LGALSL, MZT1, CRLF3, CAVIN1, PDP1, ITGB6, MFN1, TTLL7, NABP1, DNAJC10, RWDD2A, ZCCHC10, FZD6, LBH, ANXA4, DLG5, GLS, LEPROT, NCOA7, ZFYVE26, GOLM1, PPRC1, UBLCP1, EPS8L3, ANKRD33B, ZUP1, DUSP5, UBA6, PLEKHO1, SPTBN1, CCN1, SLC22A15, ARHGEF10, EID3, ARMCX1, NOTCH2, TMEM109, PAPLN, RAB18, HKDC1, DCAF16, SH3BP4, ACE2, OTUD6B, TJP1, PXYLP1, BATF, DDX52, GLMN, SYNM, MITF, KRT23, AGPS, FGF13, SLC22A5, FAM169A, TWSG1, ASCC3, NAT2, RAB8B, BAG5, MELK, NAV2, CALCB, SLC35E1, KBTBD8, MX1, H4C8, DKK3, SPRING1, MAP4K4, MYO5A, SULF2, SLC5A9, LHFPL2, RASGRF2, TMEM43, OPN3, C3orf52, PSG1, CHIC2, RCBTB1, ZNF655, CXCL6, LAMC1, MICAL3, RGS9, FGF2, PPP2R2A, TCERG1, NEXN, MGAM, BBS10, WASF1, LOXL4, ZNF33B, ID3, TLCD5, HIF1A, PCDH9, KRT80, RBM12, STAG1, RHOBTB1, SUB1, TUBB6, APH1B, DBN1, STK24, HEG1, PTBP3, KIF1B, NPR3, EIF5B, PSG5, ZFC3H1, CCNJ, NCK1, PSG4, WBP4, TPBG, MAPK13, SNAP23, CAMSAP1, ARL13B, ARHGAP42, STK38L, ABCB1, PCBP4, AMOTL2, TIAM2, TRAF5, DKK1, BACE2, COL5A2, ZBED5, UCHL1, NEK1, EIF2AK3, SRPX2, INTS2, ARMC8, FAM171A1, HACD1, BAZ1A, CCDC198, CLIP4, IFNGR1, SPAG1, ELOVL7, SYNGR3, PPP1CB, SYNC, CRYBG2, PEAK1, COL16A1, LGALS8, PKIB, SLC10A3, SLC31A2, NLN, GNA13, RAD50, KRT19, SLC29A3, PKP4, DSG2, PSG9, BCLAF3, FGD6, ZDHHC23, ARSJ, TRIM6, MYL9, CTTNBP2NL, EGLN3, PRKDC, MICAL1, TNFAIP8, ALPK3, CLTCL1, CHMP4C, IDH3A, SBSPON, DAPK2, LY75, MN1, KRT7, UBE2D1, ATXN1L, ITGAV, LACC1, KIF3A, CRIP3, CCL20, ANKRD1, ALCAM, KRT86, PAM, OSTM1, CALD1, IQGAP1, ANKRD2, PTPN12, IQCK, ATP8B1, B3GLCT, ADAM9, CAD, CHMP2B, FEM1C, EIF5A2, SLC30A5, ZNF195, KIF21A, SCN9A, ULBP2, SPRTN, HERC4, A1BG, GPR107, TUFT1, GEM, LAMA5, ACTA2, REV3L, ARHGAP12, B3GNT5, TRAPPC13, KATNAL1, AREL1, S100A6, BBS7, GATA6, LIMCH1, INTU, ANKLE2, CCDC93, AZIN1, MOB1B, CENPL, RIPK2, DENR, VPS50, CHST9, RRAD, CRIP2, FLNB, TGFBR1, CDC7, NUAK2, TC2N, RBM24, PMEPA1, CXCL8, UBASH3B, ARL5B, UBALD2, STK39, QPCT, VCL, LPCAT1, PLXNC1, ATR, PLCE1, PLEKHM2, CXADR, PF4V1, EPB41L2, MSRB3, S100A11, REEP1, RIT1, LUZP1, LIPH, SLC26A2, SCLT1, DSC2
